Gene lists read by software from the paper's tables and supplementary files (Rummagene). Names were converted to human gene symbols, whatever the organism studied; row order is not kept.

Genes (11): TNFRSF25, TNFSF10, CASP9, DFFA, IGF1R, BCL2A1, TNF, CASP6, TNFRSF21, PYCARD, NAIP
Column: 13046_2017_Article_542.nxml--Name_of_gene
Caption: PCR Array analysis was performed to determine the molecular effects of AT**2**  Differentially expressed genes in human BCa cells following Ad-G-AT2R-eGFP transducedBCL2A1CASP6CASP9DFFAIGF1RNAIPPYCARDTNFTNFRSF21TNFRSF25TNFSF10

Paper: PMC5466725
